Paper: PMC8891018
Gene lists read by software from the paper's tables and supplementary files (Rummagene). Names were converted to human gene symbols, whatever the organism studied; row order is not kept.

Column: 41586_2022_4431_MOESM4_ESM.xlsx-Sheet_2_Addi_90_lyso_pro-Additional_90_lysosomal_proteins
Caption: metformin at clinical doses sufficiently inhibited the vacuolar H+-ATPase (v-ATPase) on the lysosome (Fig. **1**)  A list of potential Met-P1-binding proteins
Genes (80): ECE1 NCSTN SLC3A2 PSMA4 WASHC3 ARPC5 PSMB7 MON1B PSMD11 HPN NAPSA MON1A LAMTOR4 PSME2 CCZ1 AP2A1 AP1B1 PSMB9 PSMD13 VPS18 PSMA7 LAMTOR5 PKM SLC22A1 HSPA8 PLSCR1 VPS26A ARPC3 GGT5 PSME1 VPS41 DPEP1 PSMA3 IST1 VNN1 XPNPEP2 VPS35 ARL8B PSMD3 ARPC4 PSMD6 CHMP5 WASHC1 PSMB10 VAMP8 PSMC6 PSMB4 CAPZA1 VAMP5 PSMA2 AP1M1 PSMD12 RAB7A CLN3 PLPP3 PSMB3 ARPC1B PSMD7 PSMB5 VPS29 AP2B1 APH1B PSEN2 AP3S2 PSMB1 DPP4 ARPC2 PSMA5 CAPZB PSMB8 ENTPD8 PSMA8 SNAP23 ANPEP APH1A PSMA1 LAMTOR3 AP1G1 ENPP1 STX4

Column: 41586_2022_4431_MOESM4_ESM.xlsx-Sheet_3_Addi_58_Met-P1_pro-Additional_58_Met-P1_preys
Caption: metformin at clinical doses sufficiently inhibited the vacuolar H+-ATPase (v-ATPase) on the lysosome (Fig. **1**)  A list of potential Met-P1-binding proteins
Genes (54): FKBP4 EMC2 GLS RPL18 SFN RAB6A GOSR2 SNX9 VCP P4HA1 RHOG PTPRA VCAM1 STUB1 ATL3 RAB7A TMEM43 VAPA SYVN1 VPS4A AK2 IQGAP1 ATP5F1A PIP4K2A RAB14 YWHAZ SLC6A6 SLC29A1 SLC38A2 GNB1 RPS27A SERPINH1 ATL2 STRADA TGM3 CCT6B RRAS2 SLC22A2 HS6ST2 PIP4K2B SND1 TRAP1 SLC16A1 GOLT1B BSG CAV3 MTHFD1 KIF2C RAB18 RAB5A GNA12 ACADVL PRKCD PLXNA1
